Paper: PMC3610631
Source: Rummagene, which extracts columns of genes from supplementary tables. Genes are given as human symbols even where the study used another organism, and not in the table's order.

Column: pgen.1003419.s003.xlsx-Sheet1-Unnamed_5
Caption: top 10 ranked associations, the remaining 9 involved NS variants (p-values ≥1.3×10−6, Table 2, **Table S1**)  One hundred most significant single SNP associations with breast cancer; over all ethnic groups (S1.1) and by ethnic group (S1.2–6).(XLSX)  Click here for additional data file
Genes (462): CPB1, LAMA5, HLA-DQA1, NKAIN4, DIAPH3, NIBAN2, ZBTB12, SLC26A2, SPOCK1, MCF2L, CRYBG2, TMPRSS9, GNB4, ECHDC2, TNFRSF10B, CAPN14, GTF2H4, HDGF, ART4, UBE2NL, TNFRSF8, MRPS30, LPA, DNAH5, AFF3, OR9Q2, DNAH17, DLEU7, ELP1, CTSW, DNAH7, TUBGCP6, PRC1, GZMB, CHSY3, ABCC10, EGF, SHISA6, SLC19A1, CYP4V2, NINL, SH2D5, SULT1C4, WNK1, CXorf58, MTHFR, OPTN, SLA, CACNA2D4, AGMO, PSME3IP1, MYCBPAP, GLA, NUP98, DSPP, TRPS1, OR2G3, FGFR2, MAGEL2, IL12RB2, THBD, LTF, PET117, PCDHGA7, FZD9, SH2D4B, DENND2B, MRNIP, HSPG2, MUC2, C1orf198, TPCN2, HDX, RALGAPA1, CES4A, UQCRC1, LOXL1, CD109, CPOX, ERCC6L2, DUSP4, EXD3, CEP85, FRMPD4, TBPL1, FLNB, FAM184A, POLR1C, ATP11A, GIPC3, COL4A3, CHIT1, SLCO3A1, CCDC88C, PARD3, NBEAL2, ZNF79, KRT71, PTX4, WNT9B, PDIA4, SIDT1, TPO, YEATS2, MNMIP1, INHBC, PRPSAP2, DNAH8, UTP20, USP8, ASPRV1, NACAD, OR52B2, SLC26A4, SLC45A1, VPS13C, ARHGAP30, PTPRO, MSRB3, ZNF629, ERC1, WIPF2, TICAM1, ZPLD1, ZNF467, CHAT, BIN1, ZBED6, FAM194C, RTL1, TACC3, ST3GAL3, SLC16A6, USP51, CCDC150, MAGEC1, LRRC75A, C6orf89, EIF2AK4, SIRPB1, ZNF217, UGT2A2, CSMD1, CNN3, INS-IGF2, ARHGEF37, MAN2A1, APOL3, TRPM7, PIGZ, CFAP157, POLR2A, CAPN5, TTC14, NUP54, MMAB, AUTS2, PROX2, SPDEF, SLCO2B1, FUT7, FAM47C, CTSF, TTC22, PLEKHA7, SOX5, PIGP, PAGE2, ANKS6, ARPP21, ALG12, SETD3, SLC6A5, OR13F1, OR4A47, PRRT1, SERGEF, PRKCE, HTRA1, SLC27A6, TNK1, ITPR3, MBOAT1, LRFN5, NELFE, PPIG, PLEKHA4, ADGRV1, IFT140, BRD2, NRIP1, HADH, DDX55, SEC16B, POMT1, TPR, SYNE1, CASP5, DHX9, MEGF8, BAZ2A, TIGD4, ESR1, ZNF550, SLC6A18, RNF103, SOX3, MTMR11, TCOF1, CAPRIN2, PCNX2, FAM114A1, PLAGL1, RPS6KL1, ZNF778, HPR, ASB2, SEMA6D, NOL11, TRDN, LRRC25, LDLRAD1, MRPL10, TAF1D, SLMAP, ZFAND4, ZNF496, POU5F1B, CHRNB3, UMODL1, GNPNAT1, NLRP13, CEP97, CECR2, CIROZ, SIGLEC1, SCAND3, ZNF599, LRRC7, PPP1R36, SNTG1, AKR1B10, KDM6B, RBM6, UGT2A1, ABCC4, METTL25B, ACADS, SYT16, DNTT, RNF213, ARHGAP22, SDK1, SLC44A5, NLGN1, MGP, IL1A, SYNPO2, CD96, C16orf46, CFB, CERK, AGXT, D2HGDH, WDR62, TNXB, PPP1R12A, C18orf54, CRBN, TGM4, TMEM171, NLRC3, CATSPER3, ARL10, TOX3, APCDD1, POU2AF2, C10orf71, SVEP1, RASAL3, KIF18A, P2RX7, ISL1, TSBP1, DUOX1, VARS2, RAB2B, CFAP97, HADHA, TOX, AP5M1, OR2W3, UBE3B, NPHS1, PACC1, DCC, TRMT11, CDH2, CAND2, CHST4, CSGALNACT1, FAT1, SFTA2, TMC5, MYOG, BSPRY, SHC2, MS4A3, ZNF609, ABCD4, EQTN, MICALL2, KIAA1217, CHL1, ZNF223, SLX4, LAMA1, PUS7L, TNFSF15, SLC5A6, LNX1, C22orf31, DSC1, NAIP, DDX60L, HAUS8, COG2, ADRA2C, SNX21, ANK3, DNAH11, ZNF264, CCNJL, GXYLT1, CRAMP1, PSMB11, NAALADL2, EPB41L3, PTPRG, NICN1, PLEKHM3, MAP7D3, PPIL3, VWA5B2, FGF5, LBP, FGFBP3, RGL3, CACNA2D1, TRIP11, AEN, MACF1, PRICKLE1, NACC1, ALKBH8, PPP1R2C, IDO2, GPR19, ATM, PRELP, AHRR, PTPN23, CADPS2, MINDY3, TXN2, TSPOAP1, ADCY4, NCAPD2, OMP, MYT1, AMT, LZTS1, TMEM140, DNAH2, FAM170A, EPSTI1, BLM, P3H2, NUP107, SHCBP1L, A2ML1, ZNF554, CCDC40, PRKAG2, MDM4, LIFR, OR6C74, ZBTB9, PROK1, KRTAP10-8, OR56A3, NRG1, DAPP1, PRLR, PPP1R15A, NME7, CYP19A1, GPRC5D, EGFR, ROBO3, RIPK4, ALKBH3, PEX6, LNPK, CDH18, CDH4, TAS2R16, SMYD1, ALPK1, IKBKE, CFAP43, FANCI, CHMP6, ERBIN, TNFSF10, FKBP10, PIGM, CACNA1S, SH3GL2, PRKCB, FAT4, RP1, HMCN1, PRKCSH, POLN, SP2, SLC12A1, SMARCE1, SMARCA4, THBS1, POM121L2, FAAP24, SLC35F2, GGT7, PRKD3, ROM1, SYTL1, TFPI, OTOP2, MSRA, FAM151B, MUC16, OSBPL7, CFH, PEX13, CCDC91, GSDMB, LDLRAD3, CYB5B, F13A1, SNX19, LRP2, SLC12A7, ANKUB1, IQCN, GARIN6, ACSM1, KRAS, SCRN3, CHTF18, ASTN2, RFX1

Column: pgen.1003419.s005.xlsx-Sheet1-Unnamed_5
Caption: No SNPs were significantly associated with overall prostate cancer in ethnic specific analysis (**Table S3**)  One hundred most significant single SNP associations with prostate cancer; over all ethnic groups (S3.1) and by ethnic group (S3.2–6).(XLSX)  Click here for additional data file
Genes (437): CACTIN, MN1, PRKCI, OR51F1, SRGN, GP6, GTF2IRD1, POSTN, DGKG, SGIP1, ZSCAN25, NRN1L, F5, IL36RN, NDST1, ATG2B, STIL, MROH9, TSHZ2, HPS5, IQUB, PPCDC, TBC1D5, TNFRSF13B, CCDC28B, EGFLAM, SLC2A9, MXRA5, THADA, SARDH, MAP7, ZBTB40, FGFR4, R3HDM1, KIF15, TMEM54, MUC17, DNAH17, GJB2, DNAAF8, APOL3, MC1R, DICER1, KLK3, RP1L1, UBR4, SLITRK6, CHIA, SPECC1L, ITGA6, CRACDL, OR51M1, ARHGAP18, ABCA2, TAP2, MEGF6, UMPS, ZNF217, FAM217A, CPSF2, PSAPL1, SETD6, CIMIP4, ALK, TRMT5, LRRIQ1, GRIN2A, RFX6, SLC17A8, ZNF419, SMC1B, DNAJB11, CDHR2, ASXL3, ITGBL1, KCNE3, HIVEP2, SLC39A1, AKAP12, ACAD8, PDE4DIP, SUN2, HSD11B1L, EEFSEC, ITIH4, PALD1, CD9, TSPOAP1, YWHAZ, UNC79, ARPP21, FBXO31, AGMO, TRPV2, NECAB2, SLCO3A1, AKAP8, COL28A1, BACH2, THSD4, LUZP2, LIPC, FRMPD2, C2CD3, MYBL1, ZACN, NLRP7, RPL28, SAV1, CCDC124, SLC14A1, NHERF1, NASP, PPP1R15A, TMPRSS7, PCNX4, SMPDL3A, SIX4, HSF2, KCNE1, HS3ST4, NLGN1, BCL11A, PRUNE2, ZKSCAN2, EFCAB3, FAM194C, SLC39A6, ARHGAP25, DDR1, MAP4K5, EPPK1, ZFYVE16, ITIH3, SPEN, MAP2, DNAJC13, ABHD16A, TLR4, SMCHD1, NUP133, THSD7A, OR10A4, PRR5-ARHGAP8, TSBP1, EPG5, CAPZB, FANCI, CNOT1, KCNG4, RGP1, TNS3, MYO10, LIFR, PRTG, PTPRB, VMA12, KIF7, NEB, GPRC6A, NCAM1, ACOX2, ANXA4, SLC6A18, PTCD1, CALCOCO2, RP9, MATN1, OR7G3, ITGAX, CACNG5, POU5F1B, CTNNA3, HOXA3, NTSR1, PTPRM, SPAG1, DCHS1, POLR2A, ABCC1, IFFO1, FADS2, PFKM, MMRN1, MAP1LC3C, MGMT, GTPBP1, CSMD2, KASH5, MUC2, TTLL6, GSTO1, CRY1, SLC18B1, DNAAF4, TTN, WDR48, SMCO2, CDH17, CFAP206, VWA8, PPARA, GABRB1, PAFAH2, RIN2, INHBC, TULP3, IRX4, ACO1, ZNF652, GNAL, SPEF2, CBLC, MTG2, COP1, ATL1, TOE1, LRRC49, PRRC2C, SORL1, SPACA1, LRFN5, DDX28, DNAH11, EHF, CNN3, ANLN, ALOX15, ATP6V0D2, PLA2G7, DENND4C, WDR4, NBPF3, MEOX2, RNF144A, DDX24, GCLC, TOP1, RAPGEF2, TNK2, ITGA9, CEP192, FAM209B, CDRT4, SAFB2, CNTN5, SETX, TMC7, CD109, S100PBP, ABCB5, PTPRT, NOTCH4, MICALL2, PEX39, DNAH3, CACNA1H, NWD1, RAG2, HAPLN1, NSD1, METTL23, HNF1B, TRAF3IP2, RGS17, DOCK10, PCLO, CWC22, AFF1, JAZF1, SNED1, ZGPAT, HINT1, FANCD2, BSND, RDH8, AHNAK2, NFRKB, MOV10L1, PROS1, TAP1, LRP2, SNX19, OR2D2, B4GALNT3, DNAH7, NPVF, DOCK9, PIH1D1, SEMA5A, STOX2, CYB5B, COPS5, NUDT1, DAGLB, BPIFA2, PASK, POFUT3, ACSS3, HAT1, SPICE1, INCENP, PSG6, NKX3-1, CLU, MTFMT, ATPAF2, ADAM17, F13A1, ESRRG, PMVK, FGFBP3, KLHL5, LOXL4, SCUBE1, OR4C15, ZNF189, PIP4P2, ZCWPW1, LAMA1, IL18RAP, DDX17, NACA2, KCTD7, CYP2U1, C14orf39, NPAS2, TP63, NAALAD2, SNAP47, TECPR1, TG, COL5A2, EXO1, RPE65, SYCP2L, QTMAN, RNF25, EMX2, PRX, TMEM91, THNSL1, ZNF438, ADAM18, NCKAP5L, DNAJC16, FHIT, VAV3, TSPYL4, FSD1L, TAB1, ALDH6A1, SYNE2, NCAPD3, ARAP2, PRAM1, ZNF560, KCNJ2, MRGPRF, COBL, PKD1L2, SH3BP4, MYEOV, SVEP1, POLR1A, EHMT2, NOS2, KMT2C, LRRC30, PLCG1, BTBD3, VGLL3, BIK, ABCB8, STEAP4, CTH, ACADVL, TEX2, CCL1, SLC17A3, PPP2R5C, WNT10A, PIK3C2B, TTLL1, TMEM255B, CHRNA7, SPATA20, WFDC9, CIBAR1, MAD1L1, DBI, GCAT, CNTROB, DNAJB7, PCDH15, FOXP4, NT5E, RNLS, DEFB129, SLC22A2, TSHZ1, CACNA2D1, ZNF385D, OS9, BOLL, PTPRN2, GPD2, OTX1, ECI1, ZNF516, DLX3, CNTNAP5, SCG3, KIF19, ASPDH, RNASET2, IFIT2, HUNK, RGS22, A2M, LCP2, MARS2, CAPN13, RAD52, FBXO32, SNX5, ALX1, NAV3, ARFGAP1, PAX3, GGT1, FASTKD2, ACSBG2, NEUROD1, ARMH4, AXDND1, IL33R

Column: pgen.1003419.s007.xlsx-Sheet1-Unnamed_10
Caption: common and rare (≤1%) functional SNPs in each gene. Further details are given in **Table S5**  Gene burden analyses. One hundred strongest associations with (S5.1) Overall breast cancer, (S5.2) ER-positive breast cancer, (S5.3) ER-negative breast cancer, (S5.4) Overall prostate cancer, (S5.5) Advanced prostate cancer and (S5.6) Non-advanced prostate cancer.(XLSX)  Click here for additional data file
Genes (480): CDK18, CCM2L, BCL3, TAF2, BCAN, C19orf18, NAALADL1, OR2AE1, TFDP1, CYP11B1, GTF2A1, PUS1, NAPG, HACE1, SEC22C, CFAP70, CEP85, PRODH, UBXN2A, IL21R, ARHGAP30, UBE2F, TSPAN32, DNASE2B, MPC1, RPH3AL, OTOL1, PEX11A, RHBDD2, LYG2, LILRA1, COL1A1, KIAA0753, SCRN3, INTS11, ASPRV1, C1orf74, CALHM1, CAPN2, MCOLN3, UBR7, PBXIP1, LTBP4, PPP3CC, CCNI2, DCDC1, ARMC1, AIPL1, NOC2L, PHLDB2, NOL4, MRGPRF, DDR2, SIRT3, TMEM132E, TNFSF13B, KCNK5, ITGB3, IFNL1, RNF185, SEMA4B, AXIN1, KCNK6, DGAT2, HERC4, PRKAB2, COX4I2, CANT1, PRR16, NOL8, MC2R, UCHL1, CHRNA10, L3MBTL1, TPP2, KCNE5, SEC22B, RAB36, RALBP1, MAP1LC3C, EVA1A, FAM111B, METAP1, ZUP1, CADM3, HIVEP3, CRTAC1, CD79B, PTGFR, PRKAR2A, NARS2, EHMT2, MFSD1, KRT40, OSCAR, TRIB2, ADIRF, TEX12, CES1, ACSBG2, EGR2, KIF4B, ACSM2A, CRYBB1, PLEKHO2, SIPA1, EPS8L1, USP20, HNRNPC, ACVR1B, ASTE1, DOK2, LIF, BCLAF3, CA6, FZD2, SCAPER, MEIOB, CDH6, SPATA13, PHKA2, SIPA1L2, ACAD10, TGFB1, KIAA0319, EPSTI1, TXNDC8, SLC10A4, DNAJC28, PDE8A, TUBGCP3, FAM219B, SLC6A14, CCNB1IP1, TULP1, GRID2, NKAIN4, GPR107, MGAT4A, ADSS1, RXFP4, RAB11FIP1, PPP1R2, ZNF577, ACTR5, NLRP5, NUDT12, VKORC1, PCMT1, ASIP, CASP10, MPEG1, PLD1, PIK3C3, CPA3, DPP6, SLC2A3, DENND2A, WDR90, RHBDD3, FOXF2, CHST15, MON1A, CD247, DNASE2, SAMD13, SLC16A10, FAM184A, PLPPR3, NOB1, TFAP2A, DAZL, SLC39A1, TAS2R60, APOC3, CBR4, F13A1, CSRP3, EPCIP, SH2D2A, OTULINL, TNIK, TECPR1, TXN2, ARHGEF12, DLG4, WDR54, STOX1, KLK3, GNL3L, TRERF1, TKTL1, ASMTL, CHN2, PLCG1, ADRA2C, HES3, SMAD1, CDC6, OR6K2, GK2, LMF2, TBC1D23, POP5, FLT1, HYKK, PLPP6, LONP2, CLP1, FSCN3, RCC1, TTLL2, MST1, ACSBG1, TRIM59, PSG9, PRDX6, CNGB3, ZAP70, SULT1E1, ARPC5L, IDH2, PRDM16, PROK2, MRPS26, POGLUT1, CFI, VSTM4, RNF215, ZNF792, TYW1B, TMEM59, METTL14, RSL1D1, CDS2, PANK3, LRTM3, SFN, EXTL3, MDM4, TEX264, FMN1, LRP2, TBC1D13, SLC39A14, ZNF443, EGR3, ASCC1, SMARCA5, ZNF155, EPGN, ARMH4, OOSP2, RNF8, DUSP1, NAA40, NRDC, PTPN18, CCPG1, TSGA10IP, HIF1A, KLHL40, DCAF5, LIN54, TSGA13, SIRT1, FAM193B, KRTAP19-8, PARVG, DDX24, UCN3, PTRH1, ZNF600, LDLRAD1, CARD9, CEACAM16, FIP1L1, XAF1, AUP1, ACOT2, NAA16, MRPL45, GATM, CCDC27, CFAP45, AMN, GEMIN5, THEM5, SLC9B2, SH3RF3, CARD8, MRO, CEMIP, RPL28, CIMAP1B, CRAMP1, PLEK, CLDN16, MICALL2, CLMP, IL17B, ATP11A, CCKAR, MS4A12, TM4SF1, ANKRD28, HSD11B1L, AGMAT, ABCB4, FAM185A, DEPDC5, CCDC38, EML1, SOX4, CHST10, IDI1, SPDL1, ABHD12, HEXIM2, OR10V1, PEDS1, SLC2A5, OXTR, EBNA1BP2, CSTF2T, ZACN, AQP3, SERPING1, OR2J2, CASD1, IGFL1, SERTAD3, FAM178B, NEUROG3, PPP1R15A, NAA38, FES, TNFSF10, CCL1, HSPB2, SRM, LRRC26, KATNAL1, ANXA4, AICDA, PRC1, ERP29, IK, DYDC1, BMS1, HADHA, PDGFB, HLA-DRB5, RNF141, ATAD3B, CHMP6, CNFN, PLCL2, PLAGL2, CCL28, CNR1, HTR3B, ZNF844, FLVCR1, SLC29A2, RNF14, BCKDK, C11orf65, RILPL2, TRHR, SELENOP, TLX1, ZNF549, LCMT1, MATK, TRIM67, CGRRF1, BAAT, LRRC30, MED16, MRPL20, TRPV5, PLPPR4, PSG7, MMP2, DIMT1, EGFLAM, SH3D19, LIN9, CSMD1, CSRNP2, RPL8, MAPKAPK5, XPO5, TATDN1, ZKSCAN1, ACYP2, AP3M1, ZNF300, ADGRG7, BCORL1, CIC, ZNF19, MYH15, PAPOLG, SAMD1, TMEM60, ZNF630, ZNF660, TMEM161A, OTX2, MYO5C, USP21, UQCRC2, BBS1, XIRP2, MAPK7, AKAP8, C5orf46, ALCAM, PCNX1, PIP4P2, TBX5, ANKRD30A, ATP2A3, TRIM28, SIX6, HDAC6, TRAK2, ZCCHC17, C1orf210, STAP1, SMARCA1, PGM2L1, ARGFX, SPATS2L, WNK3, SCN7A, DRD1, GRIN2B, NFKBIZ, TBX21, CHRND, HROB, TMEM270, OR6C65, ZNF883, GTF2F1, NDUFB4, GPC4, NUDT5, ADGRA3, TNFAIP3, LPA, INSM1, KDM5C, ATP6V1H, PPM1N, CIMIP2A, PCDHA9, FGFBP3, TMPRSS11D, ANKRD49, ZNF677, POLR1G, CUL4A, CIART, DUOX2, NICN1, POLR1B, KIF15, MLX, CAST, SPART, SLMAP, TRIM69, EPB42, PABIR3, WNT9A, ABCG4

Column: pgen.1003419.s011.xlsx-Sheet1-Unnamed_5
Caption: associated variants on the array (including non-functional SNPs, i.e. GWAS SNPs) are provided in **Table S9**  Most significant single SNP association results for other phenotypes examined.(XLSX)  Click here for additional data file
Genes (35): SLC10A2, SEL1L3, ITIH3, TCHP, GIT2, HECTD4, OAS3, SEMA6B, LRGUK, ABCA4, BAIAP3, NOX1, KATNIP, TACSTD2, SLC6A3, OSBPL11, GPNMB, ATXN2, CCDC78, KLK3, STON1-GTF2A1L, GLT8D1, FREM1, DHX38, OR4E2, ACAD10, ALDH2, FTO, TRPM5, KLK2, PXDNL, SCN3A, BRAP, KIF7, PCDHB14

Column: pgen.1003419.s008.xlsx-Sheet1-Unnamed_11
Caption: **Tables S6**  Relationship between SNPs or genes known to be associated with breast cancer and coding SNPs on the exome array. Summary of nearest coding snps and gene burden analyses for (S6.1) GWAS associations and (S6.2) High risk genes.(XLSX)  Click here for additional data file
Genes (467): SLC6A19, PTPN7, MVB12A, RDH12, METAP2, LTO1, LYPD3, CERS1, FGF4, ZNRD2, C11orf21, TCF7L2, TMEM151A, OR2A25, PIK3R2, COLGALT1, OVOL1, ZNF283, PKD1L2, BARX2, ANKLE1, ZNF230, NR2F6, FBH1, GPBP1, TASOR2, RAB3C, BCL2L15, CALML3, DCLRE1B, PDS5B, DNAJB7, ZNF227, MCHR1, OR6B1, SFTPA2, MAP1S, RPGRIP1L, NKD2, MPV17L2, EGR2, EOMES, GAL3ST3, XPNPEP3, TEX101, OLFML3, SLC12A7, TUBAL3, DGLUCY, ASIP, NRIP1, IPO9, THOC5, SYT8, PLK2, SLC25A21, MUS81, OCEL1, PPIL3, RFPL1, GCSH, SLC25A12, KCNK7, TH, REX1BD, MYC, PHTF1, SHISA4, INHBB, ACTL10, CD177, TNNI2, C16orf46, EIF2S2, UCN3, ANKRD16, FGD6, LRRC25, SACK1F, NECAB3, TIGD3, CBFA2T2, UST, FRMD8, TSPAN32, USE1, CMC2, TMEM221, OR2A14, CASP10, PLBD1, KCNN1, MYEOV, ZNF365, LATS1, ZFYVE26, YIF1A, SLC6A18, DMRTA1, REP15, INS, ZNF226, OCA2, SLC6A3, SLC25A17, TNS1, RBP7, SARAF, TOX3, OR2A5, ARRDC2, FGF10, DCPH1, AP1B1, KLC2, TC2N, EDEM1, NIPSNAP1, MRPL23, UBE2T, OR2A2, ZNF224, IL2RA, NIF3L1, EBF1, RNPEP, ZNF234, MYO9B, RAD51B, ZNF576, CCDC91, LTBP3, CCDC170, ITGA6, NEK10, TET2, TPK1, TENT5A, FOXF2, ANO8, SLC25A45, COPE, GUCY2C, CRISPLD1, NDUFB3, MTAP, DYNLRB2, ZNF341, CRLF1, F2RL3, BZW1, GINM1, PACS1, FLACC1, CCDC38, ASB13, HNF4G, PPIL4, LSP1, STRADB, STXBP4, METAP1D, ARHGEF38, ZMIZ1, USHBP1, RBL2, ZNRF3, CLK1, NOBOX, KIF1B, SOX13, SYT6, MAGI3, ZNF404, NSMCE4A, MBOAT4, EIF1AD, TERT, CALML5, PI15, EPB41L5, FIBP, BRD9, TAB2, UBLCP1, FOXQ1, ZNF233, HSCB, DUSP4, E2F1, SMG9, ETHE1, PPP4R3A, KCTD1, TNRC6B, ELF3, CDC42EP2, SIN3B, KIF13B, PAX9, CENPN, PRDM10, TMEM237, IGFBP2, RTKN2, SETD9, LPCAT1, SF3B2, IRGC, NFRKB, KCNN4, AP4B1, LYPD5, TMEM59L, ACTN1, GTPBP3, RANBP9, ZNF284, ZNF45, CTSW, CPAMD8, MIER3, SNX32, DDX49, FOSL1, ADAM29, CATSPERB, FKBP8, CADM4, JUND, DFFA, ZBTB2, KRTAP5-6, CDCA7, REN, RHBDD3, MDM4, HAUS8, CD83, CDYL2, LMOD1, NXNL1, EHBP1L1, CDKN2A, PTHLH, IFI30, PGPEP1, SSBP4, GPR37L1, PEX14, OR2F2, RNF182, GAS2L1, ZCCHC24, FGF19, ORC2, MOB2, LRRN2, FGF3, GLRA3, IGF2, TNP1, CFLAR, HIPK1, IGFBP5, ALS2, FCHO1, HAL, TNNT3, KISS1, ADO, C20orf144, HOMER3, FRY, MRPS35, SART1, KATNA1, N4BP2L2, CASZ1, NAV1, PLAUR, MAST3, SIRT5, C22orf31, AMDHD1, ZC3H12D, PLVAP, PPA2, TMEM45B, PCNX3, PHLDB3, SLC27A1, HAT1, ADSL, RSBN1, IQCN, MRTFA, GFOD1, C11orf68, LGR6, RNASEH2C, LTA4H, DYNC1I2, CHEK2, COMP, OR2F1, TBC1D7, OSR1, GDF15, KXD1, CRTC1, ZNF225, NWD1, TRIP13, BST2, NIBAN3, IFITM10, NTN4, PPFIBP1, RMND1, ZNF222, EBLN1, ZNF155, CCDC117, RNF145, TMEM185B, IRX3, SUMF1, MRPS30, FBLN5, GLI2, CIROZ, PGLS, TAF4B, XRCC1, ATMIN, NKX2-1, CLPTM1L, SUMO4, EFEMP2, ZNF221, ITPR1, RAPGEF4, CDKN2B, TGFBR2, ISYNA1, TRIM33, NEFH, BHLHE40, PPP1R15B, AKTIP, IL12B, MBIP, INS-IGF2, PGD, BABAM1, RPS6KA5, IL15RA, ARID5B, ZNF223, TPCN2, MAP3K20, IRGQ, TRAK2, XBP1, SYT2, KRTAP5-5, PTPN22, FGFR2, DLX2, CTSD, ATE1, NUP43, MCUR1, RELA, CASP8, CHST9, GDF1, LEPROTL1, GPR68, USP44, FTO, ESR1, TIMM17A, NF2, ETNK2, N4BP2L1, AQP4, TSGA10IP, PPIF, SETMAR, GDI2, KLHL42, PDE4D, COX11, COMMD3-BMI1, PPP1R12B, PDK1, CCND1, SIPA1, NET1, ABHD8, ST13, VTI1A, MMD, UNC13A, CENPS-CORT, BRCA2, MRPL34, NOL7, AKAP12, ZDHHC11, SLC4A7, MANSC4, NKX2-8, RALY, PFKFB3, SKIDA1, OR2A12, CATSPERT, SRRM5, ATF7IP, KLHL26, SPAG6, BRSK2, HYCC2, KREMEN1, CHD9, UPF1, UBE4B, ITCH, HLF, MPP4, GAPT, PXMP4, NFASC, KRTAP5-3, SYNE1, EWSR1, PIK3C2B, DNAJC1, CATSPER1, WDR11, CD248, TOM1L1, MAP3K11, EMID1, KLF4, SCYL1, HPGD, ARHGAP32, MLLT10, GADL1, ELL, ZFP36L1, VEZT, PDE4C, DCAF5, RAD23B, CCDC88C, IL12RB1, MAP3K1, ZNF575, SGSM3, PLEKHA6, ARL8B, AHCY

Column: pgen.1003419.s009.xlsx-Sheet1-Unnamed_11
Caption: Tables S6 and **S7**  Relationship between SNPs or genes known to be associated with prostate cancer and coding snps on the exome array. Summary of nearest coding snps and gene burden analyses for (S7.1) GWAS associations and (S7.2) High risk genes.(XLSX)  Click here for additional data file
Genes (708): SIGLEC7, MMP12, PUM2, DDR1, VWA7, VARS2, CTU1, AAAS, TIMM22, ENTHD1, FGF10, BOK, FKBPL, MAT2A, CTBP2, RASA2, RTEL1, CCND1, TADA2A, STYX, KLK8, THBS3, KLK9, FLAD1, A4GALT, LMTK2, SLC35B1, SLC61A1, TTLL12, TREML2, PRPF40B, TAF8, LENEP, GPR143, MTX1, STK25, WWC3, HLA-DQB1, DDX52, NKD2, SS18L1, PSORS1C2, MYEOV, STOM, ATP6V1A, LSM14B, UCKL1, CALHM6, SLCO4A1, B9D2, GRHL1, NT5C2, AR, ZNF740, SPIB, MRPS30, LMBR1L, BRD9, ETNK2, ATG4B, TXNDC16, CREBRF, FMNL3, KRTCAP2, GEMIN4, WNT1, SPINT2, TNFRSF10D, DCST1, IGLON5, ENTREP3, ABR, RTP5, CHMP2B, MICB, RND1, TMEM17, NFKBIL1, STC2, CLCN4, CHRNB2, KLK5, SDC1, GPSM3, RPL22L1, EXOSC5, TAX1BP1, LIME1, SOX13, SCUBE1, MUCL3, CACNA1I, DMAC2, MMP10, SLC2A4RG, RPH3AL, SIGLEC9, COL9A3, MGLL, TRAPPC3L, PHC3, TH, SGSM3, ITGA6, GPR179, LRRN2, RPS21, PPA2, HNF1B, SKIC2, C1QL4, CABLES2, DPF1, CXCL6, RBM19, KLK13, KRT5, IGF2R, FKBP11, CALCOCO2, COPS8, KLK3, GIP, HLA-B, GNGT2, RASGRP4, ADAM15, KISS1, MTRF1L, ARL3, PFDN5, PRPF6, BIRC3, NFATC1, KCNQ2, PRRC2A, HCN3, ZBTB38, CAPN12, BIRC7, KRT76, CPT1A, SYNE1, SLC25A37, EHBP1, NAPSA, PRRT1, CHRNA4, AFP, EHMT2, MDFI, KRT75, CEACAM5, CCHCR1, RYR1, BOD1, SFTA2, MDM4, ASAH2, ADAM17, CLEC11A, CCND3, EIF3K, CYP2B6, BIRC2, ELOVL3, SACK1F, KLK2, PPT2, MTERF4, SH2D6, NPTX2, HLA-DRB1, LIAT1, TCF19, TAC1, BAIAP2L1, UBE2Q1, KRT72, SLC50A1, ZNF512B, OPHN1, KRT84, PLEKHH2, ITGB7, RAMP1, MMP1, HLA-DRA, ACACA, INS-IGF2, TREML1, SFXN2, CYP2S1, NDUFS6, PLG, TRIP13, TERT, FOXP4, NUDT10, TSBP1, KLK12, SAMD7, C17orf78, TSSC4, SHROOM2, SLC22A3, TLCD3A, HS1BP3, CALHM5, NTSR1, ATP6V1G2, PDLIM5, RSPH4A, GNPNAT1, MRPL23, EEF1A2, TRPM5, LYPD4, C2, ADAR, VSIG10L, LTA, RBM44, BORCS7, MMP27, ESPL1, MDC1, DDHD1, PLEKHA6, SHANK1, PSORS1C1, CCDC191, JOSD2, JAZF1, TGFB1, CLDN11, TNNT3, SUFU, IGF2, ASH1L, PIK3C2B, TMEM123, DIDO1, LTB, ZGPAT, TBX5, USF3, TMBIM6, RHOB, ZBTB12, MMP3, SNF8, KLK4, FAM117A, TESMIN, RRM2, POLR1A, WNT10B, NCR3, NDUFA8, ERO1A, ZDHHC23, TCFL5, ARHGEF1, SKIL, SNED1, AS3MT, ATF6B, CD79A, ZNF572, PPP1R15B, PSMC6, MRTFA, EFNA1, MICAL1, C2orf68, RHEBL1, KCNQ1, NFKB2, VGLL3, RBBP8NL, PPFIA2, KRT6B, C6orf15, IL6R, AFG1L, PSMD8, SLC6A18, TAF1B, SP7, HNRNPUL1, ABCB5, RNF181, APOB, MRM3, CLPTM1L, YIF1B, MMP13, MCAT, OCM2, CEACAM4, MUC22, SIPA1L3, BNIP1, CFAP300, D2HGDH, GBA1, HELZ2, C4A, SALL3, NXN, ACP4, ABI3, RGS17, PPP1R18, ADCY6, SLC12A7, EFCAB6, LRATD2, CEACAM21, VAMP8, VARS1, GARIN5A, DCST2, BCKDHA, BORA, PXYLP1, HPGDS, TAC4, GNLY, LAMA5, CLK2, COL20A1, GRK7, TNFRSF10C, GLOD4, DXO, PPP1R7, RARG, TAF4, SHE, CEACAM7, ABRAXAS2, GPR137C, FNDC11, MMP20, MRGPRD, BTNL2, ENTPD4, DHH, DDX23, TREM1, CLIC1, PF4, CYP2F1, DAB2IP, CTSD, SEC62, B4GALNT2, TSPAN32, SP8, EBF2, VPS53, AGPAT1, NXPH3, SLC6A3, KRT2, MTG2, ZNF652, MMP7, FLOT1, ARFGAP3, PIBF1, TNF, CYP2A13, SMARCAD1, SOAT2, FAM53B, SESN1, GRAP2, RETSAT, KRT6C, CFB, SAPCD1, TPCN2, CXCL8, SCAMP3, MYBPC2, PPDPF, KRT4, PYGO2, GBF1, SLC22A2, RASSF6, GDF7, GAL, EFNA4, CALHM4, KLK6, MMP8, HPCAL1, POU1F1, MYT1, TNNI2, AXL, KPNA5, STC1, PTK6, MZT1, DCAF5, GSN, TSPO, GPR160, CHMP7, NPBWR2, ABHD16B, ABCG5, NELFE, TMEM91, GATA2, DNAJC22, EMC10, MICA, SIDT1, ARFGAP1, GPRC6A, TGOLN2, NKX2-5, CNTRL, FDPS, SHC1, ANO7, KLK10, DLX2, BIK, KRT1, LPA, ARHGEF38, MYCT1, PHOSPHO1, FAM162B, ZBTB7B, KCNH3, YAP1, BOC, WDPCP, THAP4, PASK, PRKAG1, TRIM46, GAL3ST2, IAH1, ANKRD17, PMVK, GPR32, UBE2F, MSMB, SFTPB, TNFRSF10A, C5orf47, TTLL1, ATP1A3, EEF1AKMT2, TREM2, KRT71, SMPD2, MYG1, TECPR1, NR1H2, C11orf21, BRI3, ODC1, PPIL6, SPRED3, DYNC2LI1, RGS19, KLK11, CFAP44, OPRL1, PGC, TNXB, REN, PRLH, AIF1, TNFRSF6B, CDSN, GRAMD1C, MPIG6B, EFNA3, EGFL8, TMEM150A, CAPG, ARMC2, WHR1, TBL1X, ERICH4, NSMCE2, SLC7A14, IGFBP6, ASPDH, TDRD10, NFASC, TROAP, DDAH2, DMRTC2, ING5, METAP1D, TFEB, OARD1, ELMOD3, TNS2, WDR87, KRT74, ZFP36L2, NCR2, SLC44A4, R3HCC1, POLDIP3, NEU1, NRM, COL6A3, MCRS1, MUC21, KLK14, SLC22A1, PKLR, USP49, SYNRG, ZBTB46, SRMS, SP4, KRT3, KRT77, TSLIG3C, CPEB4, NAA50, ROS1, BNIP3L, NEU4, ASNS, IRX4, PRKCI, FAM186B, RAB17, INS, PNMA2, CUEDC2, HRH3, WBP1L, DIS3, ZRANB1, EIF4B, SPATS2, C19orf33, THADA, SPICE1, KLF11, LST1, ARFRP1, KLK7, RNF5, TRIB1, TREML4, NOTCH4, NOLC1, HLA-C, TBX3, SAMD10, ACSS3, GTF2H4, ETFB, IER3, CEACAM3, KRT79, OCA2, PDK1, SLC68A1, KRT78, MPPED1, BMPR1B, TPD52L2, GGN, GOLT1A, CACNB3, HDLBP, NFYA, TRIM8, ACTN1, MSH5, ZDHHC11, C6orf136, VGLL2, ALB, ZFP36L1, MAGED1, BYSL, DSE, KRT82, IFITM10, MYC, IGF2BP1, PF4V1, ADRM1, SLC25A36, OSBPL2, ST3GAL5, KBTBD12, PBXIP1, CSAD, LSP1, COX18, LRRC4B, BAG6, KRT73, DUSP14, CYB5R3, POLD1, C10orf95, CNNM2, LPCAT1, B3GNT8, GSPT2, NCOA4, FERMT2, KCNK6, KLF5, LDAH, SYT3, TIMM23, KRT6A, VAMP5, LOXL2, DTYMK, LHPP, AGER, DHX16, TCF7L1, TTLL6, TCEA2, SQLE, GMEB2, SPSB4, CEP57L1, GATA5, LRRFIP1, RFLNB, RAPGEF4, RPS19, ZUP1, NKAIN4, RFX6, FRS3, CD33, PRPH, GGCX, AFM, USP39, DDN, KLK15, ADSL, HLA-DQA1, PDCD1, IGHMBP2, PBX2, OGFR, PSD, ACTN4, DNAJB8, SLC6A19, MRPL45, KCNN3, CEACAM6, MUC1, WASHC5, LTO1, MED20, PACSIN2, CD164, SOCS7, TNRC6B, SYT8, CATSPERG, HIBADH, RPN1, PRICKLE4, MLPH, NGFR, PPP1R14A, TET2, RUSC1, MAP4K1, FARP2, FBXO5, DRC2, TTLL11, SIGLECL1, ATOH8, MRGPRF, HAT1, KAT7, HSPA1L, MRPL21, CCDC97, ATP9B, MCCD1, CYP17A1, EEFSEC, KLK1

Column: pgen.1003419.s006.xlsx-Sheet1-Unnamed_5
Caption: 10 minor alleles present were nominally significant using the score test criteria (Table 4, **Table S4**)  One hundred most significant associations between single SNPs and (S4.1) advanced prostate cancer and (S4.2) localized prostate cancer.(XLSX)  Click here for additional data file
Genes (173): DNAH11, KLK3, MASP2, AKAP3, CAPN5, CBR3, GLT6D1, GP6, GPRC6A, HNF1B, TAF1C, TNFSF13B, IL12RB2, ANKFN1, FOXP4, C6orf118, RIMBP2, RIPPLY3, SLC22A13, OR5K1, PRAM1, MYH2, NFKBIZ, KLK10, PCDHA9, MUC12, DLC1, ITGA6, KCNQ4, DNAH8, RPAP1, TRMT5, GLI2, CNBD2, OBSCN, KLHL30, NCOR2, SNED1, RILP, GSTO1, DNAH17, ACTR5, CPSF2, RPH3A, SPATS2L, NHERF1, F13A1, PCDHB14, LRSAM1, VGLL3, LDLRAD3, CTH, DICER1, DGKD, MAPKAPK5, COLGALT2, CA4, NES, ZKSCAN2, EPPK1, MOGAT2, LRP2, NOLC1, RFX6, LRRC56, MCM7, FMN2, IRX4, NDST2, PSG6, TTLL2, NKX3-1, SLC19A3, KRT33B, ANXA4, TMEM270, NLRP4, SIX4, EPN3, RNF25, USH2A, ZNF652, TECPR1, SORL1, JAZF1, CLP1, AHNAK2, NRDE2, PIP5KL1, BAIAP2L2, ENG, ADGRA3, IGHMBP2, C10orf71, EEF1D, TNIP1, ZFP30, COBL, OTX1, RREB1, ANKRD33, ZW10, ZEB1, CFAP45, TREH, EHMT2, ANKRD50, MPPED1, CHTF18, CCL1, ZSWIM1, TRPV2, DBH, EDEM2, LRRC30, ECI1, MTNR1B, CCM2L, ANXA7, NOS2, SPACA1, WNT16, REV3L, RNASET2, HDAC9, CTSW, OPRM1, NAV2, AXIN1, PPARGC1B, FCRLA, RP1L1, PDCL, TUBA8, THADA, PCDHGA4, MAP7D3, METTL23, RXFP4, FAM193A, MYEOV, ZAN, C3orf70, SLC39A14, OR5J2, AKAP12, RASAL1, RMI1, SYCP2L, SUN2, POU5F1B, SARDH, ADAM17, UBR7, SEMG2, PPP1R15A, PPP1R35, NYNRIN, MKI67, AQP9, TAPBP, CHST10, PLEK, NUDT5, PMVK, LEMD2, ZNF19, LIG3, LRRIQ1, RP1, DDX24, HIRIP3, ERO1B

Column: pgen.1003419.s004.xlsx-Sheet1-Unnamed_5
Caption: NS variant in UMODL1 (exm1573155, Ala542Thr, OR = 7.28, p = 9.8×10−7) (Table 2, **Table S2**)  One hundred most significant associations between single SNPs and (S2.1) ER-positive Breast cancer and (S2.2) ER-negative breast cancer.(XLSX)  Click here for additional data file
Genes (189): PTPN22, EPS8L1, CHD7, LDLRAD1, ZNF660, ANKRD35, ADCY4, CLNK, CROT, LRRC75B, DMXL2, SLC4A1, MMP17, HECTD4, MPP7, ADAM32, FAM184A, CYP2C19, TMPRSS9, CCDC40, TAP2, PRODH, APOL3, SCIN, IGFL1, VAT1L, CABIN1, FTSJ3, CEACAM16, SPINK5, OMP, NINL, SPATA16, DTWD2, FERMT3, UNC13C, COBLL1, ZNF808, PPP3CC, NFAT5, SLC27A6, MNMIP1, SHOC1, AARS2, NUP188, SNTN, HADHA, CYP20A1, IFT74, SEC24B, CATSPER2, DDX54, MMAB, ZDBF2, THBS1, FGFR2, PER1, PDE4DIP, SLC2A9, EIF6, CCNL2, APOB, GABPB1, MYO18A, IL1A, DNTT, NMUR2, MPHOSPH10, NRDC, SSH2, OPRM1, ERBIN, NLRP6, DSPP, STS, COQ8A, EFCAB5, E2F8, CDHR2, FAT4, CEP152, RSKR, NFATC2, ADGRF1, JCAD, OPA1, TFPI, ZNF549, CARD8, PSD, ZNF407, RP1, CLEC7A, DNAJB12, TRDN, PTPN13, GSTM3, CSRNP2, ALKBH8, SACK1C, BNIP5, KCNG4, PCDH15, ANXA7, ACSM1, MUC17, LDLRAD3, VWF, SAXO1, DNAH5, SDK1, GDAP2, TXN2, AOAH, TOPORS, RAG1, TNFSF10, FES, CDC50A, RASGRF1, FBN1, MUC5B, ABCC4, TUBGCP6, MYH10, CRAMP1, SEZ6L, SIGLEC8, TOX3, BRD2, ABCA7, AP4B1, DUOX2, SLC22A14, CFB, CD163L1, TPMT, UMODL1, GBA2, ERICH4, MYO9B, CEP97, S100A3, NPHP1, SIRT1, PTX3, PRTG, PPP6R1, OR5D14, AARSD1, GPR142, PTPRO, TRPM7, GPR19, KDM4C, HEXIM2, GNL2, CNPPD1, CAPN5, ZNF677, ANGEL2, G6PC2, SIGLEC1, FADS6, PRKD3, SYTL1, RSPH14, CALHM1, DNAH1, COL26A1, SLC9C1, GBP5, CARS2, NAT2, NUB1, HPSE, HEATR9, ADAM10, TMEM43, FAM194C, EML5, APOBR, ATP10B, CCDC57, FCHSD1, IFT140, CD300E, ST6GALNAC1, KRABD2
